Gene lists read by software from the paper's tables and supplementary files (Rummagene). Names were converted to human gene symbols, whatever the organism studied; row order is not kept.

Genes (15): CSF1 FYN IFNAR2 IFNGR2 IL1A IL1B LCP2 NFKB1 NFKB2 NFKBIA PIK3CB PPP3CC RELB TRAF2 TYK2
Column: 12276_2025_1401_MOESM1_ESM.pdf-0-Gene

Paper: PMC11873226
